Paper: PMC7132979
Gene lists read by software from the paper's tables and supplementary files (Rummagene). Names were converted to human gene symbols, whatever the organism studied; row order is not kept.

Column: 12864_2020_Article_6659.nxml--Gene_B
Caption: into the HG1 group. Finally, we obtained 10 gene pairs, denoted as 10-GPS (Table **2**)  The REO-based transcriptomic grade signatureGene symbolTRIP13KIF4AUBE2CMELKSLC7A5TMEM97KIF2CAURKB
Genes (10): ABLIM3, BBOF1, CHAD, CHST10, DUSP6, FBXO46, KIF13B, PTPRT, S100A1, SLC22A17

Column: 12864_2020_Article_6659.nxml--Unnamed_3
Caption: into the HG1 group. Finally, we obtained 10 gene pairs, denoted as 10-GPS (Table **2**)  The REO-based transcriptomic grade signatureGene symbolTRIP13KIF4AUBE2CMELKSLC7A5TMEM97KIF2CAURKB
Genes (8): AURKB, KIF2C, KIF4A, MELK, SLC7A5, TMEM97, TRIP13, UBE2C
